Paper: PMC11544062
Gene lists read by software from the paper's tables and supplementary files (Rummagene). Names were converted to human gene symbols, whatever the organism studied; row order is not kept.

Column: mmc1.docx-0-Gene
Genes (615): ABCB1, ABCC1, ABCC9, ABCG2, ABL1, ACACB, ACHE, ACP1, ACP3, ACVRL1, ADAM10, ADAM17, ADAM9, ADAMTS1, ADAMTS4, ADAMTS5, ADH1A, ADH1C, ADK, ADORA1, ADORA2A, ADORA2B, ADORA3, ADRA1A, ADRA2C, ADRB1, ADRB2, ADRB3, AGTR1, AKR1B1, AKR1B10, AKR1C1, AKR1C3, AKT1, AKT2, ALDH2, ALK, ALOX12, ALOX15, ALOX5, ALOX5AP, ALPL, ANPEP, AOC3, APH1A, APH1B, AR, ASF1A, ATP12A, ATP4A, ATP4B, AURKA, AURKB, AVPR1A, BACE1, BCHE, BCL2, BCL2L1, BLK, BMP1, BMX, BRAF, BRD2, BRD4, BRD9, BTK, CA1, CA12, CA13, CA14, CA2, CA3, CA4, CA5A, CA5B, CA6, CA7, CA9, CACNA2D1, CALCRL, CALM1, CALM2, CALM3, CAPN2, CASP1, CASP3, CASP7, CASR, CBFB, CBR1, CCKBR, CCNA1, CCNA2, CCNB1, CCNB2, CCNB3, CCNC, CCND1, CCND2, CCND3, CCNE1, CCNE2, CCNT1, CCR1, CD81, CDC25A, CDC25B, CDC45, CDC7, CDK1, CDK2, CDK3, CDK4, CDK5, CDK5R1, CDK6, CDK7, CDK8, CDK9, CERT1, CES1, CES2, CFD, CFTR, CHEK1, CHEK2, CHRM1, CHRM2, CHRM3, CHRM4, CHRM5, CHRNA3, CHRNA4, CHRNA7, CHRNB2, CHRNB4, CLK1, CLK2, CLK3, CLK4, CMA1, CNR1, CNR2, COQ8B, CPT1A, CRHR1, CSF1R, CSK, CSNK1A1, CSNK1D, CSNK1E, CSNK1G1, CSNK1G2, CSNK2A1, CTSB, CTSD, CTSG, CTSK, CTSL, CTSS, CXCR1, CXCR3, CYP11B1, CYP11B2, CYP17A1, CYP19A1, CYP1B1, CYP24A1, CYP26A1, CYP26B1, CYP2C19, CYP2C9, CYP2D6, CYP3A4, CYP51A1, DAO, DBF4, DGAT1, DHODH, DNASE1L3, DNM1, DPP4, DPP7, DPP9, DRD2, DRD3, DUSP3, DYRK1A, DYRK1B, DYRK2, DYRK3, EDNRA, EGFR, EGLN1, EIF2AK1, EIF2AK2, ELANE, ENPP2, EP300, EPHA1, EPHA2, EPHA3, EPHA4, EPHA5, EPHA6, EPHA7, EPHA8, EPHB1, EPHB2, EPHB3, EPHB4, EPHX1, EPHX2, ERBB4, ERN1, ESR1, ESR2, ESRRA, ESRRB, ESRRG, EZR, F10, F2, F2R, F2RL3, F3, FAAH, FABP1, FABP2, FABP3, FABP4, FABP5, FASN, FCER2, FDFT1, FER, FES, FFAR1, FFAR4, FGFR1, FGR, FKBP1A, FLT3, FLT4, FNTA, FNTB, FOS, FOXO1, FYN, G6PD, GABBR1, GABBR2, GABRA1, GABRA2, GABRA3, GABRA5, GABRB2, GABRB3, GABRG2, GBA1, GCGR, GCK, GLI2, GLRA1, GLUL, GPBAR1, GPR18, GPR55, GRIN2B, GRK2, GRM2, GRM4, GRM5, GSK3A, GSK3B, GSTK1, GUSB, HAO1, HDAC1, HDAC4, HDAC5, HDAC6, HDAC8, HIF1A, HMGCR, HMOX1, HNF4A, HPD, HPGDS, HRAS, HRH3, HRH4, HSD11B1, HSD11B2, HSD17B1, HSD17B14, HSD17B2, HSD17B3, HSP90AA1, HSP90AB1, HSP90B1, HTR2A, HTR2B, HTR2C, HTR3A, HTR6, HTT, ICAM1, ICMT, IDO1, IGF1R, IKBKB, IL2, IL6, IL6ST, IMPDH1, IMPDH2, INCENP, INSR, IRAK4, ITGAL, ITGB2, ITK, JAK1, JAK2, JAK3, JUN, KAT2B, KCNA3, KCNA5, KCNE1, KCNH2, KCNJ11, KCNMA1, KCNQ1, KDM2A, KDM5A, KDM5C, KDR, KIF11, KIT, KLK1, KLK2, LCK, LIG1, LIPE, LNPEP, LRRK2, LTA4H, LTB4R, LTK, LYN, MAOA, MAOB, MAP2K1, MAP2K3, MAP2K4, MAP3K14, MAP3K8, MAP4K4, MAPK1, MAPK10, MAPK14, MAPK3, MAPK8, MAPKAPK2, MAPT, MCHR1, MCL1, MDM2, MELK, MET, MGLL, MIF, MKNK1, MKNK2, MMP1, MMP12, MMP13, MMP14, MMP15, MMP16, MMP2, MMP25, MMP26, MMP3, MMP7, MMP8, MMP9, MPEG1, MPI, MPO, MT-ND4, MTNR1A, MTNR1B, MTOR, MYLK, NAMPT, NCSTN, NFE2L2, NFKB1, NISCH, NOS2, NOX4, NPC1L1, NQO1, NQO2, NR0B2, NR1H2, NR1H3, NR1H4, NR1I2, NR1I3, NR3C1, NR3C2, NR4A2, NTRK1, NTRK2, NTRK3, NUDT1, OPRD1, OPRK1, OPRM1, OXER1, OXSR1, P2RX3, P2RY12, PABPC1, PARP1, PCSK7, PDE10A, PDE2A, PDE3A, PDE3B, PDE4B, PDE4C, PDE4D, PDE5A, PDGFRB, PDK1, PDPK1, PER2, PGF, PGGT1B, PGR, PHF8, PI4KB, PIK3C2G, PIK3CA, PIK3CB, PIK3CD, PIK3CG, PIK3R1, PIM1, PIM2, PIM3, PIP4K2C, PIP5K1C, PITRM1, PLA2G10, PLA2G1B, PLA2G4A, PLA2G5, PLA2G7, PLAA, PLG, PLK1, PNMT, PNP, POLA1, POLB, PPARA, PPARD, PPARG, PPP1CC, PPP2CA, PREP, PRKAA1, PRKACA, PRKCB, PRKCD, PRKCE, PRKCG, PRKCH, PRKCZ, PRKD3, PRKDC, PSEN1, PSEN2, PSENEN, PTAFR, PTGDR, PTGDR2, PTGER1, PTGER2, PTGER3, PTGER4, PTGES, PTGFR, PTGIR, PTGS1, PTGS2, PTK2, PTK2B, PTK6, PTPN1, PTPN11, PTPN2, PTPN22, PTPN6, PTPRC, PTPRF, PYGL, QPCT, RAF1, RARA, RARB, RARG, RBP4, RELA, REN, RET, RIPK2, ROCK1, ROCK2, RORA, RORB, RORC, ROS1, RPS6KA1, RPS6KA2, RPS6KA3, RPS6KB1, RXRA, RXRB, RXRG, SAE1, SCD, SCN4A, SCN5A, SCN9A, SELE, SERPINA6, SERPINE1, SF3B3, SGK1, SHBG, SHH, SIGMAR1, SIRT1, SIRT2, SLC16A1, SLC22A12, SLC22A6, SLC29A1, SLC5A1, SLC5A2, SLC6A2, SLC6A3, SLC6A4, SLC9A1, SMO, SORD, SPHK1, SPHK2, SQLE, SRC, SRD5A2, SREBF2, STAT3, SYK, TAAR1, TACR2, TACR3, TAS2R31, TBXA2R, TERT, THRA, THRB, TNF, TNK2, TNKS, TNKS2, TNNC1, TNNI3, TNNT2, TOP1, TOP2A, TRAP1, TRPA1, TRPM6, TRPM8, TRPV1, TRPV3, TTK, TTL, TTR, TUBB1, TUBB3, TXK, TYK2, TYMP, TYMS, TYR, TYRO3, UBA2, UGT2B7, UPP1, VCP, VDR, VEGFA, WEE1, XDH, YES1, YWHAG
